Paper: PMC4300495 (part 4 of 6)
Gene lists read by software from the paper's tables and supplementary files (Rummagene). Names were converted to human gene symbols, whatever the organism studied; row order is not kept.

Column: msb0010-0774-sd22.xlsx-Clusters-Unnamed_32
Genes (31): ATP6V1B2, AUP1, AXL, CAD, CASP3, CPLX1, DYNC1LI1, GALNT1, GPN3, GUCY1A2, HPRT1, KLF9, LAMA4, MACROD2, MAP3K15, MED4, MTERF3, MVK, PAGE2, PICALM, PRRC2B, SCYL1, SERP2, SFMBT1, SLMAP, SULF1, TGFBR1, TLK2, UBE2V2, XRCC6, ZNF600

Column: msb0010-0774-sd22.xlsx-Clusters-Unnamed_33
Genes (29): ADAM9, ARMCX3, ATP6V1C1, AVPR2, BCR, CALCA, CASP4, GAS2, GBE1, GTSE1, HTR2C, KAT7, KIF11, KLF5, MAN2A2, MED31, METTL2A, MRPL2, NEDD4L, OCM2, RAB4B, SQOR, STK24, SV2C, TDRD6, TGFBR2, TMEM203, UGP2, ZNF790

Column: msb0010-0774-sd22.xlsx-Clusters-Unnamed_34
Genes (27): ATP6V0A1, BBS2, BCOR, BUB1B, CALM3, CASP6, CCDC91, CDC40, CEACAM1, CLDN12, FBXO32, GCLC, IL16, JADE2, KRT6A, MKRN3, MRPS7, NACA, NECAB3, NR6A1, PALM, POLR3K, PRPS1L1, STX12, SYNJ1, TGFBR3, WBP2

Column: msb0010-0774-sd22.xlsx-Clusters-Unnamed_35
Genes (26): ALPK1, AP3M1, AUH, BCS1L, BLK, BSDC1, CA9, CAMK2D, CASP7, DECR2, GPI, GPM6B, HIP1R, IER2, INPP1, KRT6B, MED15, MRPS2, NDUFB3, NECAP2, ORC6, PCP4, QPCTL, RSBN1L, TRIM25, VTN

Column: msb0010-0774-sd22.xlsx-Clusters-Unnamed_36
Genes (25): BCAT1, BMX, BSG, CAMK4, CAPN2, CASP8, CEP350, GDF5, GPR3, HGS, INTS11, KCNA4, KRT15, MED18, MSH6, NDUFB9, ORC3, PEPD, RAB22A, RALGAPA1, RNF220, SNTG1, SPAG8, TRIM26, TRMT1L

Column: msb0010-0774-sd22.xlsx-Clusters-Unnamed_37
Genes (26): ASF1A, BCAT2, BNIP2, CAPNS1, CASP9, FEM1A, FGF21, GSR, H2AX, KCNA5, KIF18A, KRT17, MPPED1, MRPL27, NDUFV2, NEXMIF, PFKP, PIH1D1, REPS2, RNF103, RUNX2, SLC38A2, STK25, TSC22D1, UACA, ZFYVE28

Column: msb0010-0774-sd22.xlsx-Clusters-Unnamed_38
Genes (25): AIFM2, BPGM, CACNA1C, CASP10, CCT7, CD4, CYTH2, FEM1C, HCCS, HOXB7, INTS10, KCND2, KIF13A, KRT18, L3MBTL1, MED9, MINK1, MRPS17, NOG, PGM1, PNP, RUNX1, SGCE, TXLNG, ZKSCAN4

Column: msb0010-0774-sd22.xlsx-Clusters-Unnamed_39
Genes (25): BCAP29, BLVRB, BRAF, BRPF3, CACNA1S, CBR1, CBX8, CCT4, CDK11B, HOXC4, IL13RA1, INTS8, KCNJ2, KRT19, MED29, MRPS23, MYLK3, PAEP, PNMT, PRR16, RABEP2, RNF8, RUNX1T1, TGFBRAP1, TRIP10

Column: msb0010-0774-sd22.xlsx-Clusters-Unnamed_40
Genes (25): ANKRD27, BPHL, BTK, CARNS1, CBFA2T3, CCT2, CDC5L, CORO2B, DDR1, ETV7, HES1, ITPKB, KCNJ4, KRIT1, KRT81, MRPL39, PAFAH1B3, POLR3B, RAB33B, RBMY1A1, SCRN1, SHD, SLC25A26, TRIM44, USP8

Column: msb0010-0774-sd22.xlsx-Clusters-Unnamed_41
Genes (23): ARMCX2, ASF1B, BST2, CACNB3, CALM2, CCT6B, CD27, CDK9, DOCK6, FST, HUS1, KCNJ10, KCNK1, LASP1, MRPL50, NEURL1, PFN1, POLR3E, RILP, RUNX3, S100A7, SYT3, UVSSA

Column: msb0010-0774-sd22.xlsx-Clusters-Unnamed_42
Genes (24): ABLIM1, ALS2CL, CALCR, CAMP, CAPN5, CBFB, CCT8, CENPF, DNAJC6, FBRSL1, FRS3, INTS13, IQGAP3, KCNJ12, LIPA, MRPL16, PDX1, PRRT2, SCNM1, SERPINB9, TCP11L1, TINAGL1, TNFRSF8, UBE2L6

Column: msb0010-0774-sd22.xlsx-Clusters-Unnamed_43
Genes (23): BCORL1, CALR, CAPZB, CEP43, CFL1, INTS9, KCNJ15, KRT7, LAPTM4B, MGST3, MYO3B, PLP2, PRICKLE3, PTCD3, SERPINH1, SNCG, STN1, STX1B, TBC1D3, TMCC2, TNFSF8, UBE4A, ZNHIT2

Column: msb0010-0774-sd22.xlsx-Clusters-Unnamed_44
Genes (22): CANX, CAT, CCNA2, CD40, CFL2, EMC1, FBRS, KRT34, LIG1, MICB, MRPS18A, NHP2, PDCD10, PPP1R8, RNF14, SMCP, SOAT1, STXBP5, THOC7, TOM1L1, UBAP2, WEE2

Column: msb0010-0774-sd22.xlsx-Clusters-Unnamed_45
Genes (22): ADAP2, CAPZA1, CAV1, CCNB1, CDC25A, CES3, CHD1, DZIP3, ING5, INTS12, KLK10, KRT35, LIG3, MDFI, MED28, MRPS10, MTAP, RAB18, RWDD2B, TALDO1, TCEAL4, TXLNB

Column: msb0010-0774-sd22.xlsx-Clusters-Unnamed_46
Genes (23): AKAP9, CASP5, CAV2, CCND2, CCT5, CDC34, CHD2, DDX28, HECTD1, INTS2, LIG4, LPL, MCM8, MEA1, MED25, MTRR, PHC3, PSG1, PTTG1IP, RNF144A, STK31, TBCA, TXLNA

Column: msb0010-0774-sd22.xlsx-Clusters-Unnamed_47
Genes (19): ANKLE2, AP3S2, CASR, CAV3, CCND3, CHN1, CHRDL2, CYP26B1, LRP2, MAGEA6, MYBPH, MYCBPAP, PCGF6, PJA2, PSG9, RCBTB2, TBCD, TRIM37, ZNF687

Column: msb0010-0774-sd22.xlsx-Clusters-Unnamed_48
Genes (22): CA5A, CBL, CCNE1, CD1D, CDAN1, CHUK, CIRBP, LRCH2, MED10, MLH1, MTREX, MYO5A, NDUFA5, NDUFC2, PDPN, PMEPA1, POLR1B, PTN, RNF10, SOSTDC1, TERF1, VARS2

Column: msb0010-0774-sd22.xlsx-Clusters-Unnamed_49
Genes (21): ARL2BP, CBLB, CCNG1, CD3D, CKMT1B, CTDSP1, ERCC8, IL1R2, MMS22L, MRE11, MRPS35, NEO1, NOS1, OTX1, PCGF5, PTPRS, RALBP1, SLC25A20, SYNJ2BP, TRIM10, ZBTB45

Column: msb0010-0774-sd22.xlsx-Clusters-Unnamed_50
Genes (22): ABCD4, BBX, CALB2, CCNT1, CD2, CD8A, CLIC1, CLU, FICD, H2AC16, H2BW2, KDM2B, MED30, MRPL14, MSH2, NFIA, PCBD1, PCIF1, PGM5, RNF41, SH3BP4, SNX6

Column: msb0010-0774-sd22.xlsx-Clusters-Unnamed_51
Genes (21): CAMK1D, CAPG, CBX2, CD1A, CD3E, CIZ1, CLK1, CLN5, DDX3Y, MED8, MRPS26, MS4A1, MSH3, NPTX1, PACSIN2, PCM1, PEX2, POLR1E, PTPN4, STAM2, VASN

Column: msb0010-0774-sd22.xlsx-Clusters-Unnamed_52
Genes (20): CARD16, CD3G, CDK18, CLNS1A, ERMN, GDF6, MAN1B1, MOB4, MRPS24, MS4A3, MSH4, NABP1, OAZ2, PCGF1, PTPRN, RGL2, SCARB2, TNKS, UBE4B, ZBTB7C

Column: msb0010-0774-sd22.xlsx-Clusters-Unnamed_53
Genes (20): ARIH2, CD247, CD58, CDA, CDK1, CLTA, COBLL1, CPNE3, CSN3, FGFR1OP2, INTS3, MED19, MRPS15, MSH5, OLR1, PLSCR1, RAB27A, RANBP10, S100A3, SPRYD3

Column: msb0010-0774-sd22.xlsx-Clusters-Unnamed_54
Genes (19): CD5, CD74, CDC20, CDO1, CNGA3, CSNK1A1, EPN2, HELT, MAP7, MAPK12, MRPS11, MT-ATP6, PBX2, PPIL4, PPP2R3B, PRKAR1A, RGS1, SHTN1, TRIM38

Column: msb0010-0774-sd22.xlsx-Clusters-Unnamed_55
Genes (20): CCDC59, CD19, CDC25B, CDKN1A, CDS1, COL4A2, CSTF1, FNBP1, MED11, MRPS9, MUTYH, NABP2, PRPH, ROBO3, RP2, SCN1A, SERPINE2, TMSB4Y, TSPYL5, UBE2E3

Column: msb0010-0774-sd22.xlsx-Clusters-Unnamed_56
Genes (19): CD22, CDC27, CENPB, COBL, COL4A6, CTSC, CYLD, MRPS5, MX1, PRPS1, RASL11B, RPAP3, RPLP1, SCN5A, STRN4, TMSB10, TRIM3, UBL3, ZFP42

Column: msb0010-0774-sd22.xlsx-Clusters-Unnamed_57
Genes (18): BCL7B, CD33, CDH1, CFTR, CGRRF1, CHRNA5, COL16A1, DAPK1, MRPL41, MRPS12, MYL11, NBN, PPIC, PRPSAP1, RPAP2, SDCBP, SYNM, TCEAL2

Column: msb0010-0774-sd22.xlsx-Clusters-Unnamed_58
Genes (19): ARFIP2, CD36, CDH7, CLCN5, COMT, DBN1, GPR52, INTS5, KCTD6, MID2, MRPL32, NIT1, PPP3CB, RAB2A, RCC1, S100A8, SNTA1, STRN3, THSD7B

Column: msb0010-0774-sd22.xlsx-Clusters-Unnamed_59
Genes (17): CD38, CDH8, CLCN6, COL4A5, CP, DDB1, FBXO45, HMGN3, IER5, MRPL11, PRPS2, RENBP, ROR2, SAT1, SNTB1, STK40, TRIM31

Column: msb0010-0774-sd22.xlsx-Clusters-Unnamed_60
Genes (18): CCL18, CD44, CDH17, CLCN7, COL11A2, CPA1, DDB2, MRPL9, NSRP1, PCNA, PDRG1, PGP, PURB, RECQL4, RFX2, SEC23IP, SNTB2, SPMAP2

Column: msb0010-0774-sd22.xlsx-Clusters-Unnamed_61
Genes (18): CD48, CDK2, CPS1, CRABP1, DEFB1, ITCH, MRPL1, PFDN2, PPME1, PRPF40B, PYM1, RFX4, RNF13, SSR1, TPP1, TSPAN31, UTRN, XAGE2

Column: msb0010-0774-sd22.xlsx-Clusters-Unnamed_62
Genes (19): CD72, CDK4, CLTB, CRIP2, CRYBB3, DGKZ, MRPL24, MSMO1, NUDT16L1, PGAM1, PRDX6, SIX1, SLC26A3, SLFN11, SNX5, STK26, SULT1E1, UBOX5, YY2

Column: msb0010-0774-sd22.xlsx-Clusters-Unnamed_63
Genes (18): BCAS1, CD79A, CDK6, CNN3, CSE1L, CTNND2, GFPT2, INTS4, PHF1, RCAN1, SETD2, SHOX2, SLPI, TAC3, THNSL1, TRIM32, TRIM52, ZRANB1

Column: msb0010-0774-sd22.xlsx-Clusters-Unnamed_64
Genes (17): CASK, CD79B, CDKN1B, COL1A2, CRIPTO, CYP2E1, DPP3, DUSP1, MRM1, PACSIN3, PLEC, RASL10B, SLC25A10, SLC2A3, SNX18, SOX15, TRIM35

Column: msb0010-0774-sd22.xlsx-Clusters-Unnamed_65
Genes (18): BTBD8, CDC42, CDCA4, CDKN1C, COL4A4, CTPS1, CYP3A4, DUSP8, DYNLL1, PACSIN1, PMS1, POLR3H, RFT1, SLC7A1, SPG7, TARS2, TLE1, TSSC4

Column: msb0010-0774-sd22.xlsx-Clusters-Unnamed_66
Genes (18): CDH2, CDKN2A, COL6A2, DBI, DGKG, ECHS1, GPA33, GRPEL1, LIN7A, MGRN1, NAIF1, PMS2, SH3GLB1, SLC20A1, SP140L, TCF7, TP53BP2, ZCCHC8

Column: msb0010-0774-sd22.xlsx-Clusters-Unnamed_67
Genes (18): CDH5, CDKN2D, COL12A1, DARS1, EPRS1, GADD45A, INTS6L, PAK4, POLB, PPP4R3A, PUS1, SLC22A5, SYNGAP1, TGFA, TIMMDC1, TRIM2, TTYH2, TUBB2A

Column: msb0010-0774-sd22.xlsx-Clusters-Unnamed_68
Genes (18): AKR1A1, CDH11, CDKN3, CFD, COX7A2, DBT, DLGAP2, ERF, GRK7, ISCA1, POLD1, PPP2R2D, RGPD1, RIGI, SNX9, SPOCK1, TNNT1, ZNF24

Column: msb0010-0774-sd22.xlsx-Clusters-Unnamed_69
Genes (18): CDR2, CEACAM8, COX7B, CTTNBP2NL, DCC, DLGAP1, ESD, HMGN4, MEIG1, MKRN1, NQO1, POLH, SLC25A18, SPANXN3, SPRR1A, TPM1, WBP11, ZNF70

Column: msb0010-0774-sd22.xlsx-Clusters-Unnamed_70
Genes (16): AP2M1, APBB1IP, CDX2, COX7C, DDX1, DYNC1I1, ETFA, MKRN2, MRPL45, NRXN3, OFD1, PPP3CC, SRD5A1, TDRD1, TOM1L2, TPM2

Column: msb0010-0774-sd22.xlsx-Clusters-Unnamed_71
Genes (17): AMOTL1, ARIH1, CCR4, CEBPA, COX8A, DDX3X, ELANE, ELP1, FAU, GAS2L1, GTPBP10, NRXN2, PRIM1, SERTAD4, SPDL1, TFAP4, TRIP6

Column: msb0010-0774-sd22.xlsx-Clusters-Unnamed_72
Genes (16): AKR1C3, ARPP21, CCR5, CEBPB, COX11, CRIPT, DDX5, EPAS1, FKBP4, PNPT1, PPP4R3B, PRKDC, RASGEF1A, RNF167, SLC35A2, TXNL4B

Column: msb0010-0774-sd22.xlsx-Clusters-Unnamed_73
Genes (17): B4GALT3, CEBPD, COL9A3, CRABP2, DDX6, ERN1, FKBP5, IFT57, MCU, OGFR, PICK1, PTGR3, PTS, RNF11, STRIP2, TSPYL1, UPP1

Column: msb0010-0774-sd22.xlsx-Clusters-Unnamed_74
Genes (17): ANKRD13D, CEBPE, COX6A1, CRYZ, CWF19L1, DDX19B, DHX8, F2, FLII, GDA, KIDINS220, MTG1, RAD1, UROD, VEZF1, VPS41, ZPR1

Column: msb0010-0774-sd22.xlsx-Clusters-Unnamed_75
Genes (17): ABCD3, ACOT7, CEBPG, CRK, CST4, CUEDC1, DHX9, EIF2S2, F5, FYB1, KIF16B, MRRF, PPP4R4, RNF115, USP6NL, VIL1, ZNF200

Column: msb0010-0774-sd22.xlsx-Clusters-Unnamed_76
Genes (15): CCS, CHD3, COP1, CRKL, CTNNA2, DDX10, F8, GABRG2, PAPSS1, POLL, RAD9A, SFXN1, SLC10A3, VIM, ZNF302

Column: msb0010-0774-sd22.xlsx-Clusters-Unnamed_77
Genes (15): ARHGAP31, CGGBP1, CHD4, CSF1, CTSV, DHX15, DNAL4, F9, GALNT2, HAAO, POLM, PRR14, RAD17, UNC119, VSNL1

Column: msb0010-0774-sd22.xlsx-Clusters-Unnamed_78
Genes (16): CACNG2, CKS1B, CSF1R, CTSW, DHFR, F10, GALNT4, KIF17, MRPL54, NIPSNAP2, PDCD5, PGLS, RAD51, SIKE1, WDR91, ZBTB25

Column: msb0010-0774-sd22.xlsx-Clusters-Unnamed_79
Genes (15): ADAM23, CHCHD1, CKS2, CSF2RB, CTSZ, DHPS, EXOC5, F13A1, GCH1, MYO18A, RAD52, SULT4A1, TMEM108, TRAF3IP3, UBE2T

Column: msb0010-0774-sd22.xlsx-Clusters-Unnamed_80
Genes (16): CD164, CSF3R, CYB561, DIAPH1, F13B, FASTKD4, GH1, GKAP1, KLF6, POT1, PUSL1, RBBP8, SLC25A31, TBR1, TRIM17, ZNF165

Column: msb0010-0774-sd22.xlsx-Clusters-Unnamed_81
Genes (16): ATP6V1F, CCDC9, CSK, CTTNBP2, CYBB, DKC1, FBLN1, GJB2, INPP4B, LDB3, MAP3K8, MRPL55, REV3L, RLIM, SYNC, ZSCAN9

Column: msb0010-0774-sd22.xlsx-Clusters-Unnamed_82
Genes (15): CEP78, CREB1, CSN2, CYP1B1, DLD, EXOC3, FCGRT, GLDC, MTERF4, RFC1, RNFT1, SLC16A6, VMP1, WIPI2, ZNF195

Column: msb0010-0774-sd22.xlsx-Clusters-Unnamed_83
Genes (16): ALDH1L2, ATF2, CSRP1, CYP2B6, DLGAP4, DLST, FES, GLG1, GNMT, GSTO1, IPO11, RFC2, SGIP1, SLC16A5, ZBTB37, ZNF202

Column: msb0010-0774-sd22.xlsx-Clusters-Unnamed_84
Genes (14): CREBBP, CTLA4, CYP24A1, FGA, GPKOW, GPS1, NLGN1, PLCE1, RFC3, RPUSD3, SLC16A4, STRIP1, TP53I3, ZNF205

Column: msb0010-0774-sd22.xlsx-Clusters-Unnamed_85
Genes (16): ACE, ATF6B, CTNND1, DMPK, FAM178B, FGB, GPANK1, HADHA, MAD2L1BP, MMAB, PCSK7, REPS1, RFC4, SHANK2, SULT1B1, WDR81

Column: msb0010-0774-sd22.xlsx-Clusters-Unnamed_86
Genes (13): AKAP17A, CREM, DGUOK, DYNC1H1, FGG, HADHB, HDGFL3, MAST1, RFC5, RNF181, TEX28, ULK2, XPR1

Column: msb0010-0774-sd22.xlsx-Clusters-Unnamed_87
Genes (15): BFAR, CRX, CYP4A11, DHCR24, DHRS3, DYNC1I2, FH, FZD9, GPRASP1, HBG1, KIF13B, MICALL1, RPA1, SBDS, SGO1

Column: msb0010-0774-sd22.xlsx-Clusters-Unnamed_88
Genes (15): B4GALT5, CRYBA2, DAB1, DHODH, DXO, FCHSD1, GAPDH, HIVEP1, LDLRAP1, MAD1L1, PIPOX, PLEKHM1, PPP4R2, RNF138, RPA2

Column: msb0010-0774-sd22.xlsx-Clusters-Unnamed_89
Genes (13): CAVIN2, DAB2, DNA2, DTYMK, GOLM1, HK1, MAPK14, PIK3AP1, RPA3, SETDB1, SKA3, UFM1, ZNF264

Column: msb0010-0774-sd22.xlsx-Clusters-Unnamed_90
Genes (14): BIN2, CHST3, CSHL1, DAG1, DPAGT1, EEF1A2, GBA1, HOXB4, KCNE3, PDLIM4, PPP1R21, PRR14L, RTN2, UBE2D4

Column: msb0010-0774-sd22.xlsx-Clusters-Unnamed_91
Genes (15): ABCC9, ADAMTS4, CCNK, CSN1S1, DGKQ, DPH2, EEF1B2, GAREM2, GOT2, HSPB2, ISYNA1, NLGN3, SDHC, TIPRL, TRIM34

Column: msb0010-0774-sd22.xlsx-Clusters-Unnamed_92
Genes (14): AP1M1, COX17, CSNK1D, DCN, DPYD, EEF1D, EXOC6, GLYATL3, GPR37, KIF20B, RNF186, RTKN2, SCLY, SETMAR

Column: msb0010-0774-sd22.xlsx-Clusters-Unnamed_93
Genes (14): ABCG1, CSNK1G2, DIAPH2, DSCAM, EEF2, GRK5, IARS1, MAGEL2, PQBP1, SEMA4C, SHMT2, SNX33, TERF2IP, TOP3B

Column: msb0010-0774-sd22.xlsx-Clusters-Unnamed_94
Genes (14): BRINP3, BTG4, CSNK2A1, DOCK1, EIF2S1, GRK6, ICAM2, KLHDC4, LRRC1, PLOD3, SLC25A44, SLC26A2, SPTA1, TXNDC9

Column: msb0010-0774-sd22.xlsx-Clusters-Unnamed_95
Genes (13): DOCK2, DUSP2, EIF2S3, GRB7, ICAM3, LIN7C, MPHOSPH6, NCAN, PRC1, RNF111, SPTAN1, TRAM2, YTHDF1

Column: msb0010-0774-sd22.xlsx-Clusters-Unnamed_96
Genes (14): CPPED1, CSTF3, DOK1, DUSP9, EIF4A1, GSTM3, IRF8, LRP2BP, PEDS1, PUM1, RIDA, RNF43, SPTB, ZBED1

Column: msb0010-0774-sd22.xlsx-Clusters-Unnamed_97
Genes (13): CEP57, DRD5, EIF4B, ERBIN, FOCAD, GLYAT, GPR183, GUCY1A1, IKBKB, NKX2-5, PDLIM7, SBK1, SSR3

Column: msb0010-0774-sd22.xlsx-Clusters-Unnamed_98
Genes (13): ANKS1B, CTBP1, ECE1, EIF5A, GUCY1B1, HBEGF, IL1R1, LPXN, MAFA, PCNP, PHACTR2, SSR4, UBE2R2

Column: msb0010-0774-sd22.xlsx-Clusters-Unnamed_99
Genes (13): CORO1B, CTBP2, ECM1, EDNRB, ELAVL2, FHL5, GZMA, IL1RAP, MLEC, RNF125, TARBP1, TFG, THAP10

Column: msb0010-0774-sd22.xlsx-Clusters-Unnamed_100
Genes (13): CEP85, CTF1, EFNA2, ELF3, ELK3, IL15RA, NLGN4X, PSMF1, RFWD3, SERPIND1, SUSD6, TEP1, WFDC2

Column: msb0010-0774-sd22.xlsx-Clusters-Unnamed_101
Genes (12): CTNNB1, EFNA3, EMD, EPHX1, FXR2, HFE, LAMTOR5, NLGN2, TERT, TM9SF4, TNFRSF9, UBE2W

Column: msb0010-0774-sd22.xlsx-Clusters-Unnamed_102
Genes (13): AGR2, CCM2, CUX1, DLGAP3, EFNA4, ENO1, ETFDH, IL17A, PTDSS1, TOP3A, TRAF4, UEVLD, ZBTB48

Column: msb0010-0774-sd22.xlsx-Clusters-Unnamed_103
Genes (13): CTIF, DACH1, EFNA5, EPB41, F2RL1, GPRIN2, HLA-A, IL18, MYOZ1, TBC1D10A, TP53BP1, TRIM36, ZNF274

Column: msb0010-0774-sd22.xlsx-Clusters-Unnamed_104
Genes (13): ACSL1, DAXX, DNAJC7, EFCAB14, EFNB1, EPB41L2, EXOC4, HLA-B, IMPA2, OTUB1, TMPRSS13, UTP14A, ZNF646

Column: msb0010-0774-sd22.xlsx-Clusters-Unnamed_105
Genes (12): CYB561D2, EFNB2, FDXR, HLA-C, IRAK1, KIAA0408, RNF126, STOM, TNN, UBB, ZNF414, ZNF623

Column: msb0010-0774-sd22.xlsx-Clusters-Unnamed_106
Genes (12): CHFR, DDIT3, EGF, ERG, FOLR1, HLA-DMA, IRAK2, LIN7B, PHYKPL, TCAF1, UBE2B, ZBTB39

Column: msb0010-0774-sd22.xlsx-Clusters-Unnamed_107
Genes (12): CNTNAP3, DAZAP2, DIO3, FBL, FPGS, HLA-DRA, IREB2, LZTS1, MEGF6, OSBPL2, RNF130, UNG

Column: msb0010-0774-sd22.xlsx-Clusters-Unnamed_108
Genes (12): CELF3, DLX1, EGFR, EVX1, FUCA2, HLA-DRB1, IRF3, JAKMIP2, PAGE5, RNF114, SLC35E2B, VBP1

Column: msb0010-0774-sd22.xlsx-Clusters-Unnamed_109
Genes (13): ABCB8, ACSL3, DNAH9, EPHA2, FAM20B, FUT7, HLA-DRB3, IRF7, LONP2, POM121, RNF17, SYAP1, WRN

Column: msb0010-0774-sd22.xlsx-Clusters-Unnamed_110
Genes (13): ACSL4, CTTN, DNASE2, HELZ, HLA-DRB4, ITPK1, NUAK1, NXNL1, PMF1, SHANK3, SLC37A4, TRIM39, XPA

Column: msb0010-0774-sd22.xlsx-Clusters-Unnamed_111
Genes (13): AP5Z1, CNTNAP4, DNMT1, EPHA1, FARSA, GAA, GPR108, HLA-DRB5, KLK1, OXSR1, PABIR1, XPC, ZHX1

Column: msb0010-0774-sd22.xlsx-Clusters-Unnamed_112
Genes (13): AMMECR1, DNMT3A, DUSP12, EPHA3, FASN, GABRA5, HMGCL, HMGXB4, JSRP1, KRT4, RNF150, TJAP1, XRCC1

Column: msb0010-0774-sd22.xlsx-Clusters-Unnamed_113
Genes (13): ARHGAP18, DNMT3B, EPHA7, FKTN, GALE, HMGCR, KRT8, MIB1, RUFY3, SIRPD, XRCC3, ZBTB33, ZNF263

Column: msb0010-0774-sd22.xlsx-Clusters-Unnamed_114
Genes (13): ABI2, B4GALNT1, CFAP58, DPH1, DYNLL2, EPHA8, FGF3, GNE, HMOX2, KRT33B, SEPHS1, STAMBPL1, XRCC4

Column: msb0010-0774-sd22.xlsx-Clusters-Unnamed_115
Genes (13): ATN1, EPHB1, ETHE1, FOXC2, GALK2, HOXD8, KRT85, MPP7, SERF2, UBE2O, UST, XRCC5, YTHDF3

Column: msb0010-0774-sd22.xlsx-Clusters-Unnamed_116
Genes (13): AMOT, EPHB2, FMR1, GANC, HRG, LGALS2, MBNL2, MLF2, PHYHD1, PJA1, POLA2, SORBS3, TSC22D3

Column: msb0010-0774-sd22.xlsx-Clusters-Unnamed_117
Genes (12): DUT, EPHB3, FARP1, FRG1, GGCX, H2BC14, HSF4, LTA4H, MPC2, NUTF2, RNF25, THAP8

Column: msb0010-0774-sd22.xlsx-Clusters-Unnamed_118
Genes (13): CALCOCO2, DNAJB2, DVL1, EPO, FUS, GIPR, H3C11, INF2, LTBR, MYRIP, RASGEF1C, SLC25A15, ZDHHC23

Column: msb0010-0774-sd22.xlsx-Clusters-Unnamed_119
Genes (13): CTDSPL, DNAJA1, E2F1, EPOR, FUT4, GK, GRID2IP, H3C12, HMG20A, NBR1, NIPSNAP3A, NUDT14, RMND5B

Column: msb0010-0774-sd22.xlsx-Clusters-Unnamed_120
Genes (11): BASP1, BTBD8, E2F2, EPS8, GBP1, GCLM, HSPA1A, MAP1A, NAT9, SLC25A12, ZNRD2

Column: msb0010-0774-sd22.xlsx-Clusters-Unnamed_121
Genes (11): E2F3, ERBB2, GBF1, GLE1, GLO1, GLRX3, HSPA1L, LYPLA1, MAP1B, MYCBP, UBE2Z

Column: msb0010-0774-sd22.xlsx-Clusters-Unnamed_122
Genes (11): E2F4, ERBB3, GNAT1, GP1BB, HSPA4, KLHL20, MBP, RABAC1, RIOK3, RNF26, SLC30A9

Column: msb0010-0774-sd22.xlsx-Clusters-Unnamed_123
Genes (12): E2F5, EML4, ERBB4, GNAT2, GSPT1, HSPA5, MAP3K3, MICA, MTHFS, RNF128, TIMELESS, ZBTB18

Column: msb0010-0774-sd22.xlsx-Clusters-Unnamed_124
Genes (9): E2F6, EREG, GNL1, GSTP1, HERC2, HSPA8, MAP3K11, MUL1, SLC9A6

Column: msb0010-0774-sd22.xlsx-Clusters-Unnamed_125
Genes (11): ARPC1A, E4F1, F2R, GNS, GTF3C1, HSP90AA1, KHDRBS3, MRPL42, MSN, SELENBP1, UBTD1

Column: msb0010-0774-sd22.xlsx-Clusters-Unnamed_126
Genes (11): AGPAT1, AIFM1, EBF1, FAH, GPD2, H1-0, HSP90AB1, MAGEH1, MT2A, PHTF1, TRIM46

Column: msb0010-0774-sd22.xlsx-Clusters-Unnamed_127
Genes (11): CCDC106, DNAJB1, EGR1, EXO1, FASTK, GSTA4, H1-2, MTM1, PTK2B, SLC19A2, TRIM45

Column: msb0010-0774-sd22.xlsx-Clusters-Unnamed_128
Genes (11): ARPP19, EGR2, FCAR, GSTM5, H1-3, HTR1E, LIPG, MYD88, TACO1, TMED2, TRIM11

Column: msb0010-0774-sd22.xlsx-Clusters-Unnamed_129
Genes (11): CCDC85B, ELF1, FCER1A, GSTZ1, H1-4, IDH3A, MYH2, RECQL5, RSRC1, TRIM8, ZNF234

Column: msb0010-0774-sd22.xlsx-Clusters-Unnamed_130
Genes (11): ELF2, ENTR1, GUK1, H1-6, LUC7L2, MAGED1, MS4A2, MYH4, RBPMS, SP110, TRIM7

Column: msb0010-0774-sd22.xlsx-Clusters-Unnamed_131
Genes (9): CHD1L, ELF4, FAM114A2, FCER1G, FXYD6, GYS2, H2AC8, MYL5, RNF170

Column: msb0010-0774-sd22.xlsx-Clusters-Unnamed_132
Genes (11): BABAM2, CDC42EP1, DDIT4, ELF5, FCGR1A, H2BC5, HAL, IL1A, MYO10, PARP9, TSPAN9

Column: msb0010-0774-sd22.xlsx-Clusters-Unnamed_133
Genes (10): ARHGEF10, C1QL1, CRCT1, ELK1, FAM107A, FCGR2A, HLA-DOA, HSD17B10, IL4, TRAF7

Column: msb0010-0774-sd22.xlsx-Clusters-Unnamed_134
Genes (11): ARL15, BLCAP, ELK4, FCGR2B, HARS1, HLA-DPA1, IMPDH1, KLHL2, MDC1, NAIP, TRIM55

Column: msb0010-0774-sd22.xlsx-Clusters-Unnamed_135
Genes (11): EMX1, FDPS, GIPC2, HAS1, HLA-DQA2, INSIG1, NDUFS1, PLCD4, RABL2A, TREX1, TTI1

Column: msb0010-0774-sd22.xlsx-Clusters-Unnamed_136
Genes (11): CA5B, EMX2, FGF10, HBE1, HLA-DQB1, ITGA2B, NEDD8, NUP93, PHLDA1, SDHAF2, ZNRF1

Column: msb0010-0774-sd22.xlsx-Clusters-Unnamed_137
Genes (11): BAHD1, EN1, FGFR1, FKBP9, HDGF, HLA-DQB2, KARS1, LAMTOR1, NFKBIA, TRIM5, USP34

Column: msb0010-0774-sd22.xlsx-Clusters-Unnamed_138
Genes (11): CHSY1, EN2, ENOX1, FGFR2, HDLBP, HFE, KIR2DL1, MTSS1, NFKBIB, NKD2, RPIA

Column: msb0010-0774-sd22.xlsx-Clusters-Unnamed_139
Genes (10): EP300, FGR, FNDC3A, KIR2DL3, NCKAP1L, NT5C2, RSPRY1, SOBP, TBC1D25, TELO2

Column: msb0010-0774-sd22.xlsx-Clusters-Unnamed_140
Genes (11): HIVEP2, HLX, KIR3DL2, LRSAM1, NINL, NR2F6, PA2G4, PAN2, R3HDM2, RBM23, VEGFD

Column: msb0010-0774-sd22.xlsx-Clusters-Unnamed_141
Genes (11): DCLRE1A, DIP2C, ESR1, FLOT2, HMBS, HNRNPA1, KIR3DS1, MSRB2, PAX2, SLC25A36, TRIM47

Column: msb0010-0774-sd22.xlsx-Clusters-Unnamed_142
Genes (10): ESR2, FLT1, HMGCS1, HNRNPA2B1, KLK2, LIMCH1, LONRF1, PCDH8, RAD50, ZBTB43

Column: msb0010-0774-sd22.xlsx-Clusters-Unnamed_143
Genes (11): CADPS2, ESRRA, FLT3, GSE1, HMGCS2, HNRNPAB, KLKB1, LRPPRC, PDHA1, RAB21, WDR33

Column: msb0010-0774-sd22.xlsx-Clusters-Unnamed_144
Genes (10): ARC, BTBD2, CCNO, ESRRB, FLT4, HNRNPC, IQSEC2, KRT12, PDPK1, SLC29A2

Column: msb0010-0774-sd22.xlsx-Clusters-Unnamed_145
Genes (11): ECI2, EFR3A, ESRRG, EXOC7, FN1, HNRNPD, HOXA7, KRT84, MAP7D1, PFAS, RNF157

Column: msb0010-0774-sd22.xlsx-Clusters-Unnamed_146
Genes (10): ETS1, FRK, GPD1L, HNRNPF, HOXA13, LAMP1, MAD2L2, PFDN5, TSPYL4, ZFP64

Column: msb0010-0774-sd22.xlsx-Clusters-Unnamed_147
Genes (11): CDK5RAP2, CRTAP, ETS2, FCHO2, FTL, HNRNPH1, HOXC6, LARP4B, LCT, MTUS2, PFKL

Column: msb0010-0774-sd22.xlsx-Clusters-Unnamed_148
Genes (11): CAMSAP2, ETV1, FYN, HNRNPH2, HPD, LIMK1, LRIF1, PGK1, RNF166, TMED3, VAT1

Column: msb0010-0774-sd22.xlsx-Clusters-Unnamed_149
Genes (10): CIB1, ETV2, GAB1, HNRNPH3, IGSF3, LIPC, PHYH, TASOR, TDRD7, TRIM6

Column: msb0010-0774-sd22.xlsx-Clusters-Unnamed_150
Genes (10): ETV4, GAS6, HNRNPK, LPA, NEMP1, PBK, RBFOX2, SERPINA4, SPTLC1, UBE2J2

Column: msb0010-0774-sd22.xlsx-Clusters-Unnamed_151
Genes (10): AHSA1, BIN3, ETV6, GBP3, HNRNPL, LRP1, NUP62, PIK3C2A, RNF19B, TUT4

Column: msb0010-0774-sd22.xlsx-Clusters-Unnamed_152
Genes (11): GC, HNRNPU, IDH2, LDOC1, MATCAP2, MECOM, PCDHA4, PIP, RAD51AP1, TM4SF1, TRIM43

Column: msb0010-0774-sd22.xlsx-Clusters-Unnamed_153
Genes (11): ABCB10, COXFA4L2, EZH1, GHR, HOXC10, IDI1, MAPT, NEK6, PLA2G1B, TRIM29, UBR3

Column: msb0010-0774-sd22.xlsx-Clusters-Unnamed_154
Genes (11): EZH2, GJB1, IFI27, MB, MMD, OLFML3, OSBP2, PGRMC1, PLA2G2A, PRMT2, TRIM50

Column: msb0010-0774-sd22.xlsx-Clusters-Unnamed_155
Genes (10): ADAT1, ASZ1, FABP1, GNA12, HSPA1B, KIF15, MDH2, PLCB3, RAD54B, USP20

Column: msb0010-0774-sd22.xlsx-Clusters-Unnamed_156
Genes (11): ATP6V0A2, BPTF, ERP29, GRB2, HSPA2, JCHAIN, MDK, PRKCI, RNF113B, SPEF1, UTP3

Column: msb0010-0774-sd22.xlsx-Clusters-Unnamed_157
Genes (11): CEP126, FCER2, GCN1, GRB10, HSPA6, IL13RA2, MAP3K5, PRKD1, RNF32, TTC33, ZNF473

Column: msb0010-0774-sd22.xlsx-Clusters-Unnamed_158
Genes (9): CEMIP2, CTDP1, DUS4L, GORASP2, GRB14, INPP4A, MIF, PLEKHA4, PRKCQ

Column: msb0010-0774-sd22.xlsx-Clusters-Unnamed_159
Genes (11): ATXN3, FHIT, HSPA9, INPP5A, PITPNB, PRKCZ, RAPGEF1, TOPBP1, TRIB3, ZNF451, ZNRF4

Column: msb0010-0774-sd22.xlsx-Clusters-Unnamed_160
Genes (11): ARHGAP35, CCDC90B, DMC1, EML2, FHL1, GPSM1, HSPD1, INPP5B, MAPK8, MPG, UBE2U

Column: msb0010-0774-sd22.xlsx-Clusters-Unnamed_161
Genes (10): CXCL2, DTX3L, FHL2, IK, KLHL27, MAPK9, MPP1, PTP4A3, RIBC2, TP53TG3

Column: msb0010-0774-sd22.xlsx-Clusters-Unnamed_162
Genes (11): CFAP45, CHEK2, CNNM3, FKBP3, GSN, ILF2, ITGB8, MAPK10, MSR1, RNF38, TMPRSS3

Column: msb0010-0774-sd22.xlsx-Clusters-Unnamed_163
Genes (9): CHIC2, EEF1AKMT3, FOXF2, HCK, ILF3, ITPA, MAP2K2, MTTP, POLI

Column: msb0010-0774-sd22.xlsx-Clusters-Unnamed_164
Genes (10): CCDC28A, FOXM1, GADD45B, HCLS1, IMPDH2, KCNG1, MAP2K5, MRPS6, SEC63, SH3YL1

Column: msb0010-0774-sd22.xlsx-Clusters-Unnamed_165
Genes (11): C2CD2, EIF6, FOXO1, FUNDC2, KCNN1, MAP2K7, MYH7, NRG1, PNKP, RNF133, SDCBP2

Column: msb0010-0774-sd22.xlsx-Clusters-Unnamed_166
Genes (11): COPZ1, CRELD1, DTX3, FOXO3, GLCE, HRAS, KCNC3, KIF2A, NAP1L2, PTGS2, TUBGCP4

Column: msb0010-0774-sd22.xlsx-Clusters-Unnamed_167
Genes (11): APEX2, COPG1, ERAS, FLI1, KHK, KIFC1, LSM14A, NDN, PYGL, RETREG2, RNF152

Column: msb0010-0774-sd22.xlsx-Clusters-Unnamed_168
Genes (10): CEP164, FOS, HSD11B1, HSPBAP1, KIF3C, KPNA5, MAP4K2, NGF, ZNF638, ZNG1E

Column: msb0010-0774-sd22.xlsx-Clusters-Unnamed_169
Genes (11): DNAJC4, FAN1, FOSB, KIF5A, KLHL3, KRT3, LNX2, NGFR, OGFOD2, RAG2, SLC27A6

Column: msb0010-0774-sd22.xlsx-Clusters-Unnamed_170
Genes (11): ATP2C1, FOSL2, HTR2A, KIF5B, KIN, KRT16, MZT2B, NOS3, PLAAT4, SNX15, ZNRF2

Column: msb0010-0774-sd22.xlsx-Clusters-Unnamed_171
Genes (10): HOOK2, KIF5C, KRT86, NOVA1, ORAI2, RDX, RNF144B, TNC, TSPAN13, XPO7

Column: msb0010-0774-sd22.xlsx-Clusters-Unnamed_172
Genes (11): ABRAXAS2, IFNAR1, KLC1, LECT2, NME7, NR5A2, ORM1, PDE7B, RNH1, SHPRH, YJU2B

Column: msb0010-0774-sd22.xlsx-Clusters-Unnamed_173
Genes (11): FADS3, GOLIM4, HMX3, IFNG, KPNA1, NR5A1, OTC, QTRT1, RPL41, SERTAD3, SMG6

Column: msb0010-0774-sd22.xlsx-Clusters-Unnamed_174
Genes (11): EFEMP2, FUT1, IFNGR1, KATNAL1, KPNA3, OXTR, PSD3, SALL2, TMEM97, TRIM74, VWA5A

Column: msb0010-0774-sd22.xlsx-Clusters-Unnamed_175
Genes (11): APOBEC3C, GABPA, IFNGR2, LPO, PAFAH1B1, RBM48, SERPINB4, SMG5, TNPO1, VPS37A, WASHC3

Column: msb0010-0774-sd22.xlsx-Clusters-Unnamed_176
Genes (9): DRC4, EVA1A, IPO5, LSS, PAFAH1B2, POFUT1, SCNN1D, TMEM14A, TXNDC11

Column: msb0010-0774-sd22.xlsx-Clusters-Unnamed_177
Genes (10): APIP, ARK2C, CYP4F3, FLYWCH1, GATA1, IGF1R, KRT2, SELPLG, SERPINE1, TNPO3

Column: msb0010-0774-sd22.xlsx-Clusters-Unnamed_178
Genes (10): CUTC, DNAJC15, EPCAM, GATA2, IL2RB, KRT9, MAP2K4, MCRIP2, PHLDA3, SERPINB2

Column: msb0010-0774-sd22.xlsx-Clusters-Unnamed_179
Genes (10): GATA3, HSD17B14, IGSF21, IL2RG, KRT10, MAGEA10, PRKN, RAB3GAP2, SGK1, SNX10

Column: msb0010-0774-sd22.xlsx-Clusters-Unnamed_180
Genes (9): ATXN10, CHMP7, FBXW4, GATA4, IL3, KRT14, MAGEB4, SERPINA5, TIMM22

Column: msb0010-0774-sd22.xlsx-Clusters-Unnamed_181
Genes (10): BAZ2B, ELOA2, GATA6, IL4R, KRT31, MAN2C1, ORMDL3, PCK1, SKP1, TXN2

Column: msb0010-0774-sd22.xlsx-Clusters-Unnamed_182
Genes (10): ABI3, CDR2L, DHRS7B, IL5, KAT2A, KRT33A, MAOA, MBD6, PDGFB, SPN

Column: msb0010-0774-sd22.xlsx-Clusters-Unnamed_183
Genes (10): AK3, ANKRD13B, CLEC1B, GFI1, IL5RA, KRT82, MAOB, PDHA2, POLDIP2, TRIM21

Column: msb0010-0774-sd22.xlsx-Clusters-Unnamed_184
Genes (10): ANKRD24, GLI1, IL6ST, KLF3, KTN1, MAT1A, NOC2L, PDHB, RNF141, STK3

Column: msb0010-0774-sd22.xlsx-Clusters-Unnamed_185
Genes (9): GLI2, IL7R, ME1, PFDN1, PRELID3B, RPSA, SPG21, STK4, TSPAN17

Column: msb0010-0774-sd22.xlsx-Clusters-Unnamed_186
Genes (10): GLI3, HIBCH, HOOK1, IL9R, LDHA, MAP3K7, MFAP3, SERPINA1, TMED7, UBR1

Column: msb0010-0774-sd22.xlsx-Clusters-Unnamed_187
Genes (10): GLUL, INPP5D, ISOC1, LGALS1, SCGB2A1, SERPINB5, TARS1, TIMM13, UNC13D, ZMYND10

Column: msb0010-0774-sd22.xlsx-Clusters-Unnamed_188
Genes (9): AMOTL2, DESI2, GOLGB1, INPPL1, LGALS3, MGST1, SERPINB6, TFE3, TIMM8B

Column: msb0010-0774-sd22.xlsx-Clusters-Unnamed_189
Genes (10): COPG2, GAL, HYLS1, INSR, LCMT1, LGALS3BP, LPAR4, MMP15, SERPINI1, TKT

Column: msb0010-0774-sd22.xlsx-Clusters-Unnamed_190
Genes (10): CRYL1, INSRR, LMNA, MKNK2, MLH3, MOCS2, NAP1L5, PKM, TLR1, VTA1

Column: msb0010-0774-sd22.xlsx-Clusters-Unnamed_191
Genes (9): GPS2, ITGA6, LMNB1, METTL25B, MPI, PLAT, RPA4, TLR2, ZNF581

Column: msb0010-0774-sd22.xlsx-Clusters-Unnamed_192
Genes (9): ADIPOR1, ERO1A, IRS1, LMO7, MBIP, MSI1, NR3C1, PLAU, TLR3

Column: msb0010-0774-sd22.xlsx-Clusters-Unnamed_193
Genes (9): GSK3A, ITGA4, LRP4, MSRA, SERPINF2, SYT17, TLR4, TXNDC12, ZC2HC1A

Column: msb0010-0774-sd22.xlsx-Clusters-Unnamed_194
Genes (8): GTF2A1, HSD17B11, ITGA5, LTF, MX2, SIX4, TLR5, ZNF639

Column: msb0010-0774-sd22.xlsx-Clusters-Unnamed_195
Genes (9): COPZ2, GTF2A2, ITGA9, LYZ, MYH1, NUP54, PON1, RSL24D1, TNF

Column: msb0010-0774-sd22.xlsx-Clusters-Unnamed_196
Genes (9): CAPRIN1, GTF2B, ITGB1, MYH6, NUSAP1, PPID, RBM11, TAOK3, TNFAIP3

Column: msb0010-0774-sd22.xlsx-Clusters-Unnamed_197
Genes (8): GLTP, GTF2E1, ITGB2, MAGEB2, MYH8, PPP5C, TNFRSF1A, UBR5
